Source: Rummagene, which extracts columns of genes from supplementary tables. Genes are given as human symbols even where the study used another organism, and not in the table's order.

Genes (7): CCND1, CDK6, CDKN2A, E2F1, MYC, RB1, TP53
Column: v1.xml-Table_IV-Cell_Cycle

Genes (7): ERBB2, FGFR1, FGFR3, HRAS, IGF1R, PIK3CA, PTEN
Column: v1.xml-Table_IV-Differentiation

Paper: PMC5693744
